Paper: PMC10828508
Source: Rummagene, which extracts columns of genes from supplementary tables. Genes are given as human symbols even where the study used another organism, and not in the table's order.

Column: 41598_2024_51735_MOESM2_ESM.xlsx-BTZ_T6-gene; 41598_2024_51735_MOESM2_ESM.xlsx-BTZ_T9-gene; 41598_2024_51735_MOESM2_ESM.xlsx-BTZ_T12-gene; 41598_2024_51735_MOESM2_ESM.xlsx-BTZ_T18-gene; 41598_2024_51735_MOESM2_ESM.xlsx-HU_T6-gene; and 2 more
Genes (1008): A1BG, ABCC1, ABRAXAS1, ACACA, ACO2, ACTB, ACTG1, ACTR1A, ACTR1B, AGK, AHCYL1, AKIRIN1, AKT1, AKT3, ALDH18A1, ALG12, ALG6, ALG8, ALG9, ALK, ALKBH1, AMOT, ANAPC5, ANKDD1A, ANKRD11, ANP32B, AP2S1, APC, APC2, APEX1, APLF, ARF1, ARF4, ARGLU1, ARHGAP45, ARHGAP5, ARID1A, ARID1B, ARID2, ARID3B, ARK2C, ASNS, ATAD3A, ATAD5, ATG9A, ATM, ATP23, ATP2B1, ATP2C1, ATP9A, ATP9B, ATR, ATRIP, ATRX, AUP1, B3GNT2, BABAM1, BAK1, BAP1, BARD1, BAX, BCL2, BCL2L2, BCLAF3, BIRC6, BLM, BLTP2, BMI1, BMPR1A, BOLA3, BPTF, BRAF, BRCA1, BRCA2, BRD1, BRD4, BRD7, BRINP3, BRIP1, BRMS1, BRPF1, C19orf53, C1orf115, C22orf39, C6orf136, CAB39, CABIN1, CAP1, CBS, CCAR2, CCDC51, CCNA2, CCNC, CCND1, CCND3, CCNE1, CCNO, CCS, CD44, CD46, CD55, CD59, CDC25A, CDC40, CDC42, CDC45, CDK11A, CDK13, CDK4, CDK5, CDK6, CDKN1B, CDKN2A, CDKN2B, CDS2, CDX2, CELF1, CELSR2, CENPX, CFAP47, CHD1L, CHD2, CHD4, CHD8, CHEK1, CHEK2, CHMP5, CHTF18, CIT, CLPP, CLPX, CLSPN, CNOT9, COIL, COMMD8, COP1, COQ2, COQ7, COX5A, CPD, CPOX, CRABP2, CRAMP1, CREBBP, CS, CSK, CSNK2A2, CTDNEP1, CTNNA1, CTNNB1, CUL4A, CUL5, CXXC1, CYB5B, CYB5R4, DAPK3, DAXX, DAZAP1, DBF4, DCLRE1A, DCLRE1B, DCLRE1C, DCTN1, DCTN3, DDB1, DDB2, DDI2, DDX5, DET1, DHX29, DHX35, DIAPH1, DIPK2B, DIS3L, DNA2, DNAJB5, DNMT3A, DOCK2, DOT1L, DPF2, DPM2, DVL3, DYRK1A, E2F3, E2F7, ECSIT, EDC3, EDF1, EED, EEFSEC, EGFR, EHMT2, EIF2AK4, EIF2S1, EIF3I, EIF4A1, EIF4B, EIF4ENIF1, EIF4G1, EIF4H, EIPR1, ELAVL1, ELF2, ELMO1, EME1, EMSY, EP300, EPC2, EPHA7, ERBB2, ERBB3, ERCC1, ERCC2, ERCC4, ERCC6, ERCC8, ERG, ETFA, ETV1, EXO1, EXT1, EXT2, EXTL3, EZH2, F2R, FAM111A, FAM111B, FAN1, FANCA, FANCB, FANCC, FANCD2, FANCD2OS, FANCE, FANCF, FANCG, FANCI, FANCL, FANCM, FASN, FASTKD1, FBRSL1, FBXW7, FDX1, FDX2, FECH, FEM1B, FEN1, FGFR1, FGFR2, FGFR3, FGFR4, FH, FIBP, FLCN, FLNB, FMC1-LUC7L2, FOSL1, FOXA1, FOXK1, FOXM1, FPGS, FURIN, FZD1, FZD10, FZD2, FZD3, FZD4, FZD5, FZD6, FZD7, FZD8, FZD9, G6PD, GANAB, GATA3, GATAD1, GCLC, GCLM, GCN1, GCSH, GEMIN6, GEN1, GGNBP2, GHDC, GID8, GINS3, GINS4, GJC1, GLS, GNA13, GNL2, GNPTG, GOT1, GOT2, GPX4, GRHL2, GRK6, GRSF1, GSK3B, GSPT1, GSS, GSTP1, GTPBP3, H1-2, H2AP, HADHA, HAX1, HCN1, HDAC2, HDAC3, HEATR3, HECTD1, HEXIM1, HIGD2A, HK2, HLTF, HNRNPD, HNRNPK, HSD17B4, HSD17B6, HSF1, HTRA2, HUS1, ID4, IDH1, IDH2, IDH3A, IER3IP1, IMPDH2, ING2, ING5, INO80B, INO80D, INPP4A, INPPL1, INSR, INTS15, IQCH, IREB2, IRF2BP1, IRS2, ITGA1, ITGA2, ITGA3, ITGA4, ITGA5, ITGA6, ITGA7, ITGA9, ITGAE, ITGAV, ITGB1, ITGB4, ITGB5, JAK2, JTB, KAT6A, KAT7, KCTD5, KDELR3, KDM5A, KDM5C, KDM6A, KEAP1, KHDC4, KIF14, KIF18B, KIF4A, KIRREL1, KLF10, KLF4, KLF5, KMT2A, KMT2C, KMT2D, KMT5A, KPNA4, KRAS, L3MBTL3, LAMTOR5, LARP7, LCMT1, LDHA, LDHB, LGR4, LIG1, LIG3, LIG4, LIMS1, LIN28B, LIPT1, LMNA, LMO2, LRP5, LRP6, LRRC45, LRRC49, LYRM4, MAD1L1, MAD2L2, MANF, MAP2K1, MAP2K4, MAP2K5, MAP3K1, MAP3K20, MAP4K4, MAPK1, MARCHF5, MARK2, MAT2B, MATR3, MBNL1, MBTD1, MCCC2, MCL1, MCM10, MCM2, MCM3, MCM4, MCM5, MCM6, MCM7, MCM9, MDH2, MDK, MDM2, MDM4, MEAF6, MED1, MED12, MED13L, MED16, MED23, MED24, MED25, MEN1, MET, MGA, MGAT1, MGAT5, MGMT, MIB1, MITF, MLH1, MLH3, MMGT1, MNT, MOGS, MORC2, MPC1, MPHOSPH8, MRE11, MRM2, MRPL28, MRPL41, MRPL58, MRPS21, MSH2, MSH3, MSH6, MTF2, MTFMT, MTG1, MTHFD1L, MTRFR, MTX1, MUS81, MYD88, MYH9, MYL6, MZT2B, NABP1, NABP2, NACC1, NADK, NAGK, NAMPT, NBN, NCOR1, NCSTN, NDUFA11, NDUFAF3, NDUFAF6, NDUFB10, NDUFB11, NDUFC1, NDUFS6, NEIL1, NELFE, NEMF, NEO1, NF1, NF2, NFE2L1, NFE2L2, NGLY1, NHEJ1, NHLRC2, NKX2-1, NKX3-1, NME6, NONO, NOP16, NOTCH1, NOTCH2, NOTCH3, NPRL2, NRAS, NSD1, NSUN2, NSUN3, NUDT16L1, NUDT19, NUFIP2, NXT1, OBI1, OGA, OLA1, ORC1, ORC2, OTUB1, OTUD5, PAIP1, PALB2, PAPSS1, PARP1, PARP10, PARP11, PARP12, PARP14, PARP15, PARP16, PARP2, PARP3, PARP4, PARP6, PARP8, PARP9, PAWR, PAXIP1, PAXX, PBDC1, PBRM1, PCBP1, PCGF3, PDCD10, PDCD5, PDCD6IP, PDCL, PDGFRA, PDHA1, PDK1, PDS5A, PDSS1, PELO, PFKM, PGAP2, PGLS, PGM2, PGP, PHF12, PHGDH, PHLPP1, PIAS1, PIAS2, PIAS3, PIAS4, PICALM, PIGB, PIGF, PIH1D1, PIK3CA, PIK3R1, PIN1, PITRM1, PKP2, PLAA, PMAIP1, PMM2, PMS1, PMS2, PNPO, PNRC2, POLA1, POLB, POLD1, POLD3, POLE, POLE3, POLE4, POLG2, POLH, POLI, POLK, POLL, POLM, POLN, POLQ, POLR2G, POT1, PPHLN1, PPM1G, PPP1R18, PPP4R3A, PPP6R3, PRDX1, PRKAA1, PRKAG1, PRKDC, PRPF40B, PSMC3IP, PSMD6, PSPC1, PTAR1, PTBP1, PTEN, PTK7, PTPA, PXMP4, PYCARD, QRICH1, QSOX2, RAB10, RAB40B, RABL3, RABL6, RAC2, RAD1, RAD17, RAD18, RAD50, RAD51, RAD51B, RAD51C, RAD51D, RAD52, RAD54B, RAD54L, RAD54L2, RAI1, RALGAPB, RANBP1, RAP1A, RARB, RB1, RB1CC1, RBM10, RBM18, RBP1, RBSN, RECQL, RECQL4, RECQL5, REST, RET, REV1, REV3L, REXO2, RHBDD3, RHNO1, RHOBTB1, RIC1, RIC8A, RIDA, RIF1, RMI1, RMI2, RMND1, RNF10, RNF103, RNF11, RNF111, RNF112, RNF113B, RNF114, RNF115, RNF121, RNF122, RNF123, RNF125, RNF126, RNF128, RNF13, RNF130, RNF133, RNF135, RNF138, RNF139, RNF14, RNF141, RNF144B, RNF145, RNF146, RNF148, RNF149, RNF150, RNF151, RNF152, RNF157, RNF166, RNF167, RNF168, RNF169, RNF17, RNF170, RNF175, RNF180, RNF181, RNF182, RNF183, RNF185, RNF186, RNF187, RNF19A, RNF19B, RNF2, RNF207, RNF208, RNF212, RNF213, RNF214, RNF215, RNF216, RNF217, RNF220, RNF222, RNF223, RNF24, RNF25, RNF26, RNF31, RNF32, RNF34, RNF38, RNF39, RNF4, RNF40, RNF41, RNF43, RNF44, RNF5, RNF6, RNF7, RNF8, RNH1, ROBO1, ROBO2, ROCK2, ROR2, RPA1, RPA2, RPA3, RPL36, RPP25L, RPS25, RPS3, RPS6KB1, RPSA, RPUSD3, RRAGA, RSKR, RUNX1, RWDD1, SAP30, SART3, SBDS, SCAP, SCAPER, SCD, SCNM1, SDHB, SDHD, SDK1, SEMA3A, SEMA3E, SENP1, SENP2, SEPHS1, SEPHS2, SEPTIN11, SERPIND1, SETD1B, SETD2, SETDB1, SGF29, SGSM2, SHKBP1, SHLD2, SHMT1, SHMT2, SHPRH, SINHCAF, SIRT6, SKI, SLC16A1, SLC16A10, SLC16A3, SLC1A5, SLC20A1, SLC25A1, SLC25A28, SLC25A32, SLC25A37, SLC26A6, SLC2A1, SLC33A1, SLC35A1, SLC35B2, SLC38A2, SLC39A9, SLC3A2, SLC4A2, SLC66A2, SLC67A2, SLC7A1, SLC7A11, SLC7A5, SLFN11, SLIT2, SLX1A, SLX4, SMAD2, SMAD4, SMARCA1, SMARCA4, SMARCAL1, SMARCB1, SMARCC1, SMARCD1, SNAP23, SOD2, SOX2, SOX9, SPEN, SPOP, SPTLC2, SRM, SRPRA, SRSF5, SSBP1, SSR3, STAG1, STAG2, STIP1, STK11, STOML2, STRAP, STT3A, STUB1, STX4, SUMO1, SUMO2, SUMO3, SUPT20H, SURF1, SUV39H1, SUZ12, SYVN1, TACO1, TADA1, TADA2B, TAF4, TAF5L, TANK, TAOK1, TAPT1, TASL, TEAD4, TECR, TELO2, TEN1, TENT5C, TERF1, TERF2, TERT, TET2, TFAP4, TFDP1, TFPT, TFRC, TGFBR2, TGIF2, THAP10, THAP3, TIMCC, TIMM17A, TIMM8A, TIMM8B, TIMMDC1, TINF2, TIPARP, TIPIN, TIPRL, TKT, TLCD1, TM2D1, TM2D2, TM2D3, TMCO1, TMEM165, TMEM208, TNKS, TNPO1, TOMM70, TOPBP1, TP53, TP53BP1, TP73, TPGS1, TPP1, TPT1, TREX1, TRIM28, TRIM37, TRIM71, TRUB2, TSC1, TSC2, TSPYL2, TTC4, TUB, TXNDC17, TYRO3, UBA5, UBE2A, UBE2B, UBE2C, UBE2E1, UBE2G2, UBE2H, UBE2I, UBE2J2, UBE2K, UBE2T, UBE2V2, UCHL5, UCK1, UFSP2, UGP2, UNG, UPF3A, UROS, USP1, USP10, USP14, USP15, USP2, USP28, USP30, USP33, USP36, USP7, USP9X, UXS1, VAC14, VAMP2, VDAC1, VHL, VIM, VKORC1L1, VMP1, VPS16, VPS18, VPS45, WDHD1, WDR1, WDR24, WDR33, WDR73, WDR83OS, WEE1, WIPF1, WNK3, WRN, WSB2, WT1, WWP1, WWTR1, XBP1, XPA, XPC, XPNPEP3, XPOT, XRCC1, XRCC2, XRCC3, XRCC4, XRCC5, XRCC6, YBEY, YPEL5, YWHAQ, ZBTB11, ZBTB2, ZBTB45, ZBTB7A, ZDHHC5, ZFP36L2, ZMYND8, ZNF217, ZNF281, ZNF512, ZNF689, ZRSR2, ZSCAN2, ZSWIM6

Column: 41598_2024_51735_MOESM2_ESM.xlsx-CPT_T9-gene; 41598_2024_51735_MOESM2_ESM.xlsx-CPT_T12-gene; 41598_2024_51735_MOESM2_ESM.xlsx-CPT_T15-gene; 41598_2024_51735_MOESM2_ESM.xlsx-CPT_T18-gene; 41598_2024_51735_MOESM2_ESM.xlsx-OLA_T9-gene; and 7 more
Genes (1006): A1BG, ABCC1, ABRAXAS1, ACACA, ACO2, ACTB, ACTG1, ACTR1A, ACTR1B, AGK, AHCYL1, AKIRIN1, AKT1, AKT3, ALDH18A1, ALG12, ALG6, ALG8, ALG9, ALK, ALKBH1, AMOT, ANAPC5, ANKDD1A, ANKRD11, ANP32B, AP2S1, APC, APC2, APEX1, APLF, ARF1, ARF4, ARGLU1, ARHGAP45, ARHGAP5, ARID1A, ARID1B, ARID2, ARID3B, ARK2C, ASNS, ATAD3A, ATAD5, ATG9A, ATM, ATP23, ATP2B1, ATP2C1, ATP9A, ATP9B, ATR, ATRIP, ATRX, AUP1, B3GNT2, BABAM1, BAK1, BAP1, BARD1, BAX, BCL2, BCL2L2, BCLAF3, BIRC6, BLM, BLTP2, BMI1, BMPR1A, BOLA3, BPTF, BRAF, BRCA1, BRCA2, BRD1, BRD4, BRD7, BRINP3, BRIP1, BRMS1, BRPF1, C19orf53, C1orf115, C22orf39, C6orf136, CAB39, CABIN1, CAP1, CBS, CCAR2, CCDC51, CCNA2, CCNC, CCND1, CCND3, CCNE1, CCNO, CCS, CD44, CD46, CD55, CD59, CDC25A, CDC40, CDC42, CDC45, CDK11A, CDK13, CDK4, CDK5, CDK6, CDKN1B, CDKN2A, CDKN2B, CDS2, CDX2, CELF1, CELSR2, CENPX, CFAP47, CHD1L, CHD2, CHD4, CHD8, CHEK1, CHEK2, CHMP5, CHTF18, CIT, CLPP, CLPX, CLSPN, CNOT9, COIL, COMMD8, COP1, COQ2, COQ7, COX5A, CPD, CPOX, CRABP2, CRAMP1, CREBBP, CS, CSK, CSNK2A2, CTDNEP1, CTNNA1, CTNNB1, CUL4A, CUL5, CXXC1, CYB5B, CYB5R4, DAPK3, DAXX, DAZAP1, DBF4, DCLRE1A, DCLRE1B, DCLRE1C, DCTN1, DCTN3, DDB1, DDB2, DDI2, DDX5, DET1, DHX29, DHX35, DIAPH1, DIPK2B, DIS3L, DNA2, DNAJB5, DNMT3A, DOCK2, DOT1L, DPF2, DPM2, DVL3, DYRK1A, E2F3, E2F7, ECSIT, EDC3, EDF1, EED, EEFSEC, EGFR, EHMT2, EIF2AK4, EIF2S1, EIF3I, EIF4A1, EIF4B, EIF4ENIF1, EIF4G1, EIF4H, EIPR1, ELAVL1, ELF2, ELMO1, EME1, EMSY, EP300, EPC2, EPHA7, ERBB2, ERBB3, ERCC1, ERCC2, ERCC4, ERCC6, ERCC8, ERG, ETFA, ETV1, EXO1, EXT1, EXT2, EXTL3, EZH2, F2R, FAM111A, FAM111B, FAN1, FANCA, FANCB, FANCC, FANCD2, FANCD2OS, FANCE, FANCF, FANCG, FANCI, FANCL, FANCM, FASN, FASTKD1, FBRSL1, FBXW7, FDX1, FDX2, FECH, FEM1B, FEN1, FGFR1, FGFR2, FGFR3, FGFR4, FH, FIBP, FLCN, FLNB, FMC1-LUC7L2, FOSL1, FOXA1, FOXK1, FOXM1, FPGS, FURIN, FZD1, FZD10, FZD2, FZD3, FZD4, FZD5, FZD6, FZD7, FZD8, FZD9, G6PD, GANAB, GATA3, GATAD1, GCLC, GCLM, GCN1, GCSH, GEMIN6, GEN1, GGNBP2, GHDC, GID8, GINS3, GINS4, GJC1, GLS, GNA13, GNL2, GNPTG, GOT1, GOT2, GPX4, GRHL2, GRK6, GRSF1, GSK3B, GSPT1, GSS, GSTP1, GTPBP3, H1-2, H2AP, HADHA, HAX1, HCN1, HDAC2, HDAC3, HEATR3, HECTD1, HEXIM1, HIGD2A, HK2, HLTF, HNRNPD, HNRNPK, HSD17B4, HSD17B6, HSF1, HTRA2, HUS1, ID4, IDH1, IDH2, IDH3A, IER3IP1, IMPDH2, ING2, ING5, INO80B, INO80D, INPP4A, INPPL1, INSR, INTS15, IQCH, IREB2, IRF2BP1, IRS2, ITGA1, ITGA2, ITGA3, ITGA4, ITGA5, ITGA6, ITGA7, ITGA9, ITGAE, ITGAV, ITGB1, ITGB4, ITGB5, JAK2, JTB, KAT6A, KAT7, KCTD5, KDELR3, KDM5A, KDM5C, KDM6A, KEAP1, KHDC4, KIF14, KIF18B, KIF4A, KIRREL1, KLF10, KLF4, KLF5, KMT2A, KMT2C, KMT2D, KMT5A, KPNA4, KRAS, L3MBTL3, LAMTOR5, LARP7, LCMT1, LDHA, LDHB, LGR4, LIG1, LIG3, LIG4, LIMS1, LIN28B, LIPT1, LMNA, LMO2, LRP5, LRP6, LRRC45, LRRC49, LYRM4, MAD1L1, MAD2L2, MANF, MAP2K1, MAP2K4, MAP2K5, MAP3K1, MAP3K20, MAP4K4, MAPK1, MARK2, MAT2B, MATR3, MBNL1, MBTD1, MCCC2, MCL1, MCM10, MCM2, MCM3, MCM4, MCM5, MCM6, MCM7, MCM9, MDH2, MDK, MDM2, MDM4, MEAF6, MED1, MED12, MED13L, MED16, MED23, MED24, MED25, MEN1, MET, MGA, MGAT1, MGAT5, MGMT, MIB1, MITF, MLH1, MLH3, MMGT1, MNT, MOGS, MORC2, MPC1, MPHOSPH8, MRE11, MRM2, MRPL28, MRPL41, MRPL58, MRPS21, MSH2, MSH3, MSH6, MTF2, MTFMT, MTG1, MTHFD1L, MTRFR, MTX1, MUS81, MYD88, MYH9, MYL6, MZT2B, NABP1, NABP2, NACC1, NADK, NAGK, NAMPT, NBN, NCOR1, NCSTN, NDUFA11, NDUFAF3, NDUFAF6, NDUFB10, NDUFB11, NDUFC1, NDUFS6, NEIL1, NELFE, NEMF, NEO1, NF1, NF2, NFE2L1, NFE2L2, NGLY1, NHEJ1, NHLRC2, NKX2-1, NKX3-1, NME6, NONO, NOP16, NOTCH1, NOTCH2, NOTCH3, NPRL2, NRAS, NSD1, NSUN2, NSUN3, NUDT16L1, NUDT19, NUFIP2, NXT1, OBI1, OGA, OLA1, ORC1, ORC2, OTUB1, OTUD5, PAIP1, PALB2, PAPSS1, PARP1, PARP10, PARP11, PARP12, PARP14, PARP15, PARP16, PARP2, PARP3, PARP4, PARP6, PARP8, PARP9, PAWR, PAXIP1, PAXX, PBDC1, PBRM1, PCBP1, PCGF3, PDCD10, PDCD5, PDCD6IP, PDCL, PDGFRA, PDHA1, PDK1, PDS5A, PDSS1, PELO, PFKM, PGAP2, PGLS, PGM2, PGP, PHF12, PHGDH, PHLPP1, PIAS1, PIAS2, PIAS3, PIAS4, PICALM, PIGB, PIGF, PIH1D1, PIK3CA, PIK3R1, PIN1, PITRM1, PKP2, PLAA, PMAIP1, PMM2, PMS1, PMS2, PNPO, PNRC2, POLA1, POLB, POLD1, POLD3, POLE, POLE3, POLE4, POLG2, POLH, POLI, POLK, POLL, POLM, POLN, POLQ, POLR2G, POT1, PPHLN1, PPM1G, PPP1R18, PPP4R3A, PPP6R3, PRDX1, PRKAA1, PRKAG1, PRKDC, PRPF40B, PSMC3IP, PSMD6, PSPC1, PTAR1, PTBP1, PTEN, PTK7, PTPA, PXMP4, PYCARD, QRICH1, QSOX2, RAB10, RAB40B, RABL3, RABL6, RAC2, RAD1, RAD17, RAD18, RAD50, RAD51, RAD51B, RAD51C, RAD51D, RAD52, RAD54B, RAD54L, RAD54L2, RAI1, RALGAPB, RANBP1, RAP1A, RARB, RB1, RB1CC1, RBM10, RBM18, RBP1, RBSN, RECQL, RECQL4, RECQL5, REST, RET, REV1, REV3L, REXO2, RHBDD3, RHNO1, RHOBTB1, RIC1, RIC8A, RIDA, RIF1, RMI1, RMI2, RMND1, RNF10, RNF103, RNF11, RNF111, RNF112, RNF113B, RNF114, RNF115, RNF121, RNF122, RNF123, RNF125, RNF126, RNF128, RNF13, RNF130, RNF133, RNF135, RNF138, RNF139, RNF14, RNF141, RNF144B, RNF145, RNF146, RNF148, RNF149, RNF150, RNF151, RNF152, RNF157, RNF166, RNF167, RNF168, RNF169, RNF17, RNF170, RNF175, RNF180, RNF181, RNF182, RNF183, RNF185, RNF186, RNF187, RNF19A, RNF19B, RNF2, RNF207, RNF208, RNF212, RNF213, RNF214, RNF215, RNF216, RNF217, RNF220, RNF222, RNF223, RNF24, RNF25, RNF26, RNF31, RNF32, RNF34, RNF38, RNF39, RNF4, RNF40, RNF41, RNF43, RNF44, RNF5, RNF6, RNF7, RNF8, RNH1, ROBO1, ROBO2, ROCK2, ROR2, RPA1, RPA2, RPA3, RPL36, RPP25L, RPS25, RPS3, RPS6KB1, RPSA, RPUSD3, RRAGA, RSKR, RUNX1, RWDD1, SAP30, SART3, SBDS, SCAP, SCAPER, SCD, SCNM1, SDHB, SDHD, SDK1, SEMA3A, SEMA3E, SENP1, SENP2, SEPHS1, SEPHS2, SERPIND1, SETD1B, SETD2, SETDB1, SGF29, SGSM2, SHKBP1, SHLD2, SHMT1, SHMT2, SHPRH, SINHCAF, SIRT6, SKI, SLC16A1, SLC16A10, SLC16A3, SLC1A5, SLC20A1, SLC25A1, SLC25A28, SLC25A32, SLC25A37, SLC26A6, SLC2A1, SLC33A1, SLC35A1, SLC35B2, SLC38A2, SLC39A9, SLC3A2, SLC4A2, SLC66A2, SLC67A2, SLC7A1, SLC7A11, SLC7A5, SLFN11, SLIT2, SLX1A, SLX4, SMAD2, SMAD4, SMARCA1, SMARCA4, SMARCAL1, SMARCB1, SMARCC1, SMARCD1, SNAP23, SOD2, SOX2, SOX9, SPEN, SPOP, SPTLC2, SRM, SRPRA, SRSF5, SSBP1, SSR3, STAG1, STAG2, STIP1, STK11, STOML2, STRAP, STT3A, STUB1, STX4, SUMO1, SUMO2, SUMO3, SUPT20H, SURF1, SUV39H1, SUZ12, SYVN1, TACO1, TADA1, TADA2B, TAF4, TAF5L, TANK, TAOK1, TAPT1, TASL, TEAD4, TECR, TELO2, TEN1, TENT5C, TERF1, TERF2, TERT, TET2, TFAP4, TFDP1, TFPT, TFRC, TGFBR2, TGIF2, THAP10, THAP3, TIMCC, TIMM17A, TIMM8A, TIMM8B, TIMMDC1, TINF2, TIPARP, TIPIN, TIPRL, TKT, TLCD1, TM2D1, TM2D2, TM2D3, TMCO1, TMEM165, TMEM208, TNKS, TNPO1, TOMM70, TOPBP1, TP53, TP53BP1, TP73, TPGS1, TPP1, TPT1, TREX1, TRIM28, TRIM37, TRIM71, TRUB2, TSC1, TSC2, TSPYL2, TTC4, TUB, TXNDC17, TYRO3, UBA5, UBE2A, UBE2B, UBE2C, UBE2E1, UBE2G2, UBE2H, UBE2I, UBE2J2, UBE2K, UBE2T, UBE2V2, UCHL5, UCK1, UFSP2, UGP2, UNG, UPF3A, UROS, USP1, USP10, USP14, USP15, USP2, USP28, USP30, USP33, USP36, USP7, USP9X, UXS1, VAC14, VAMP2, VDAC1, VHL, VIM, VKORC1L1, VMP1, VPS16, VPS18, VPS45, WDHD1, WDR1, WDR24, WDR33, WDR73, WDR83OS, WEE1, WIPF1, WNK3, WRN, WSB2, WT1, WWP1, WWTR1, XBP1, XPA, XPC, XPNPEP3, XPOT, XRCC1, XRCC2, XRCC3, XRCC4, XRCC5, XRCC6, YBEY, YPEL5, YWHAQ, ZBTB11, ZBTB2, ZBTB45, ZBTB7A, ZDHHC5, ZFP36L2, ZMYND8, ZNF217, ZNF281, ZNF512, ZNF689, ZRSR2, ZSCAN2, ZSWIM6

Column: 41598_2024_51735_MOESM6_ESM.xlsx-Gene_list_by_category-symbol
Genes (986): A1BG, ABCC1, ABRAXAS1, ACACA, ACO2, ACTB, ACTG1, ACTR1A, ACTR1B, AGK, AHCYL1, AKIRIN1, AKT1, AKT3, ALDH18A1, ALG12, ALG6, ALG8, ALG9, ALK, ALKBH1, AMOT, ANAPC5, ANKDD1A, ANKRD11, ANP32B, AP2S1, APC, APC2, APEX1, ARF1, ARF4, ARGLU1, ARHGAP45, ARHGAP5, ARID1A, ARID1B, ARID2, ARID3B, ARK2C, ASNS, ATAD3A, ATAD5, ATG9A, ATM, ATP23, ATP2B1, ATP2C1, ATP9A, ATP9B, ATR, ATRIP, ATRX, AUP1, B3GNT2, BABAM1, BAK1, BAP1, BARD1, BAX, BCL2, BCL2L2, BCLAF3, BIRC6, BLM, BLTP2, BMI1, BMPR1A, BOLA3, BPTF, BRAF, BRCA1, BRCA2, BRD1, BRD4, BRD7, BRINP3, BRIP1, BRMS1, BRPF1, C19orf53, C1orf115, C22orf39, C6orf136, CAB39, CABIN1, CAP1, CBS, CCAR2, CCDC51, CCNA2, CCNC, CCND1, CCND3, CCNE1, CCNO, CCS, CD44, CD46, CD55, CD59, CDC25A, CDC40, CDC42, CDC45, CDK11A, CDK13, CDK4, CDK5, CDK6, CDKN1B, CDKN2A, CDKN2B, CDS2, CDX2, CELF1, CELSR2, CFAP47, CHD1L, CHD2, CHD4, CHD8, CHEK1, CHEK2, CHMP5, CHTF18, CIT, CLPP, CLPX, CLSPN, CNOT9, COIL, COMMD8, COP1, COQ2, COQ7, COX5A, CPD, CPOX, CRABP2, CRAMP1, CREBBP, CS, CSK, CSNK2A2, CTDNEP1, CTNNA1, CTNNB1, CUL4A, CUL5, CXXC1, CYB5B, CYB5R4, DAPK3, DAXX, DAZAP1, DBF4, DCLRE1A, DCLRE1B, DCLRE1C, DCTN1, DCTN3, DDB1, DDI2, DDX5, DET1, DHX29, DHX35, DIAPH1, DIPK2B, DIS3L, DNA2, DNAJB5, DNMT3A, DOCK2, DOT1L, DPF2, DPM2, DVL3, DYRK1A, E2F3, E2F7, ECSIT, EDC3, EDF1, EED, EEFSEC, EGFR, EHMT2, EIF2AK4, EIF2S1, EIF3I, EIF4A1, EIF4B, EIF4ENIF1, EIF4G1, EIF4H, EIPR1, ELAVL1, ELF2, ELMO1, EME1, EMSY, EP300, EPC2, EPHA7, ERBB2, ERBB3, ERCC1, ERCC2, ERCC4, ERCC6, ERCC8, ERG, ETFA, ETV1, EXO1, EXT1, EXT2, EXTL3, EZH2, F2R, FAM111A, FAM111B, FAN1, FANCA, FANCB, FANCC, FANCD2, FANCD2OS, FANCE, FANCF, FANCG, FANCI, FANCL, FANCM, FASN, FASTKD1, FBRSL1, FBXW7, FDX1, FDX2, FECH, FEM1B, FEN1, FGFR1, FGFR2, FGFR3, FGFR4, FH, FIBP, FLCN, FLI1, FLNB, FMC1-LUC7L2, FOSL1, FOXA1, FOXK1, FOXM1, FPGS, FURIN, FZD1, FZD10, FZD2, FZD3, FZD4, FZD5, FZD6, FZD7, FZD8, FZD9, G6PD, GANAB, GATA3, GATAD1, GCLC, GCLM, GCN1, GCSH, GEMIN6, GEN1, GGNBP2, GHDC, GID8, GJC1, GLS, GNA13, GNL2, GNPTG, GOT1, GOT2, GPX4, GRHL2, GRK6, GRSF1, GSK3B, GSPT1, GSS, GSTP1, GTPBP3, H1-2, H2AP, HADHA, HAX1, HCN1, HDAC2, HDAC3, HEATR3, HECTD1, HEXIM1, HIGD2A, HK2, HLTF, HNRNPD, HNRNPK, HSD17B4, HSD17B6, HSF1, HTRA2, HUS1, ID4, IDH1, IDH2, IDH3A, IER3IP1, IMPDH2, ING2, ING5, INO80B, INO80D, INPP4A, INPPL1, INSR, INTS15, IQCH, IREB2, IRF2BP1, IRS2, ITGA1, ITGA2, ITGA3, ITGA4, ITGA5, ITGA6, ITGA7, ITGA9, ITGAE, ITGAV, ITGB1, ITGB4, ITGB5, JAK2, JTB, KAT6A, KAT7, KCTD5, KDELR3, KDM5A, KDM5C, KDM6A, KEAP1, KHDC4, KIF14, KIF18B, KIF4A, KIRREL1, KLF10, KLF4, KLF5, KMT2A, KMT2C, KMT2D, KMT5A, KPNA4, KRAS, L3MBTL3, LAMTOR5, LARP7, LCMT1, LDHA, LDHB, LGR4, LIG1, LIG3, LIG4, LIMS1, LIN28B, LIPT1, LMNA, LMO2, LRP5, LRP6, LRRC45, LRRC49, LYRM4, MAD1L1, MAD2L2, MANF, MAP2K1, MAP2K4, MAP2K5, MAP3K1, MAP3K20, MAP4K4, MAPK1, MARCHF5, MARK2, MAT2B, MATR3, MBNL1, MBTD1, MCCC2, MCL1, MCM10, MCM2, MCM3, MCM4, MCM5, MCM6, MCM7, MCM9, MDH2, MDK, MDM2, MDM4, MEAF6, MED1, MED12, MED13L, MED16, MED23, MED24, MED25, MEN1, MET, MGA, MGAT1, MGAT5, MGMT, MIB1, MITF, MLH1, MLH3, MMGT1, MNT, MOGS, MORC2, MPC1, MPHOSPH8, MRM2, MRPL28, MRPL41, MRPL58, MRPS21, MSH2, MSH3, MSH6, MTF2, MTFMT, MTG1, MTHFD1L, MTRFR, MTX1, MUS81, MYD88, MYH9, MYL6, MZT2B, NACC1, NADK, NAGK, NAMPT, NCOR1, NCSTN, NDUFA11, NDUFAF3, NDUFAF6, NDUFB10, NDUFB11, NDUFC1, NDUFS6, NEIL1, NELFE, NEMF, NEO1, NF1, NF2, NFE2L1, NFE2L2, NGLY1, NHEJ1, NHLRC2, NKX2-1, NKX3-1, NME6, NONO, NOP16, NOTCH1, NOTCH2, NOTCH3, NPRL2, NRAS, NSD1, NSUN2, NSUN3, NUDT19, NUFIP2, NXT1, OBI1, OGA, OLA1, ORC1, ORC2, OTUB1, OTUD5, PAIP1, PALB2, PAPSS1, PARP1, PARP10, PARP11, PARP12, PARP14, PARP15, PARP16, PARP2, PARP3, PARP4, PARP6, PARP8, PARP9, PAWR, PAXIP1, PAXX, PBDC1, PBRM1, PCBP1, PCGF3, PDCD10, PDCD5, PDCD6IP, PDCL, PDGFRA, PDHA1, PDK1, PDS5A, PDSS1, PELO, PFKM, PGAP2, PGLS, PGM2, PGP, PHF12, PHGDH, PHLPP1, PIAS1, PIAS2, PIAS3, PIAS4, PICALM, PIGB, PIGF, PIH1D1, PIK3CA, PIK3R1, PIN1, PITRM1, PKP2, PLAA, PMAIP1, PMM2, PMS1, PMS2, PNPO, PNRC2, POLA1, POLB, POLD1, POLD3, POLE, POLE3, POLE4, POLG2, POLH, POLI, POLK, POLL, POLM, POLN, POLQ, POLR2G, POT1, PPHLN1, PPM1G, PPP1R18, PPP4R3A, PPP6R3, PRDX1, PRKAA1, PRKAG1, PRPF40B, PSMC3IP, PSMD6, PSPC1, PTAR1, PTBP1, PTEN, PTK7, PTPA, PXMP4, PYCARD, QRICH1, QSOX2, RAB10, RAB40B, RABL3, RABL6, RAC2, RAD1, RAD17, RAD18, RAD50, RAD51, RAD51B, RAD51C, RAD51D, RAD52, RAD54B, RAD54L, RAD54L2, RAI1, RALGAPB, RANBP1, RAP1A, RARB, RB1, RB1CC1, RBM10, RBM18, RBP1, RBSN, RECQL5, REST, RET, REV1, REV3L, REXO2, RHBDD3, RHNO1, RHOBTB1, RIC1, RIC8A, RIDA, RIF1, RMI1, RMI2, RMND1, RNF10, RNF103, RNF11, RNF111, RNF112, RNF113B, RNF114, RNF115, RNF121, RNF122, RNF123, RNF125, RNF126, RNF128, RNF13, RNF130, RNF133, RNF135, RNF138, RNF139, RNF14, RNF141, RNF144B, RNF145, RNF146, RNF148, RNF149, RNF150, RNF151, RNF152, RNF157, RNF166, RNF167, RNF168, RNF169, RNF17, RNF170, RNF175, RNF180, RNF181, RNF182, RNF183, RNF185, RNF186, RNF187, RNF19A, RNF19B, RNF2, RNF207, RNF208, RNF212, RNF213, RNF214, RNF215, RNF216, RNF217, RNF220, RNF222, RNF223, RNF24, RNF25, RNF26, RNF31, RNF32, RNF34, RNF38, RNF39, RNF4, RNF40, RNF41, RNF43, RNF44, RNF5, RNF6, RNF7, RNF8, RNH1, ROBO1, ROBO2, ROCK2, ROR2, RPA1, RPA2, RPA3, RPL36, RPP25L, RPS25, RPS3, RPS6KB1, RPSA, RPUSD3, RRAGA, RSKR, RUNX1, RWDD1, SAP30, SART3, SBDS, SCAP, SCAPER, SCD, SCNM1, SDHB, SDHD, SDK1, SEMA3A, SEMA3E, SENP1, SENP2, SEPHS1, SEPHS2, SEPTIN11, SERPIND1, SETD1B, SETD2, SETDB1, SGF29, SGSM2, SHKBP1, SHLD2, SHMT1, SHMT2, SHPRH, SINHCAF, SIRT6, SKI, SLC16A1, SLC16A10, SLC16A3, SLC1A5, SLC20A1, SLC25A1, SLC25A28, SLC25A32, SLC25A37, SLC26A6, SLC2A1, SLC33A1, SLC35A1, SLC35B2, SLC38A2, SLC39A9, SLC3A2, SLC4A2, SLC66A2, SLC67A2, SLC7A1, SLC7A11, SLC7A5, SLFN11, SLIT2, SLX4, SMAD2, SMAD4, SMARCA1, SMARCA4, SMARCAL1, SMARCB1, SMARCC1, SMARCD1, SNAP23, SOD2, SOX2, SOX9, SPEN, SPOP, SPTLC2, SRM, SRPRA, SRSF5, SSBP1, SSR3, STAG1, STAG2, STIP1, STK11, STOML2, STRAP, STT3A, STUB1, STX4, SUMO3, SUPT20H, SURF1, SUV39H1, SUZ12, SYVN1, TACO1, TADA1, TADA2B, TAF4, TAF5L, TANK, TAOK1, TAPT1, TASL, TEAD4, TECR, TELO2, TEN1, TENT5C, TERT, TET2, TFAP4, TFDP1, TFPT, TFRC, TGFBR2, TGIF2, THAP10, THAP3, TIMCC, TIMM17A, TIMM8A, TIMM8B, TIMMDC1, TINF2, TIPARP, TIPIN, TIPRL, TKT, TLCD1, TM2D1, TM2D2, TM2D3, TMCO1, TMEM165, TMEM208, TNKS, TNPO1, TOMM70, TOPBP1, TP53, TP53BP1, TP73, TPGS1, TPP1, TPT1, TREX1, TRIM28, TRIM37, TRIM71, TRUB2, TSC1, TSC2, TSPYL2, TTC4, TUB, TXNDC17, TYRO3, UBA5, UBE2C, UBE2G2, UBE2H, UBE2J2, UBE2K, UBE2T, UBE2V2, UCHL5, UCK1, UFSP2, UGP2, UNG, UPF3A, UROS, USP1, USP10, USP14, USP15, USP2, USP28, USP30, USP33, USP36, USP7, USP9X, UXS1, VAC14, VAMP2, VDAC1, VHL, VIM, VKORC1L1, VMP1, VPS16, VPS18, VPS45, WDHD1, WDR1, WDR24, WDR33, WDR73, WDR83OS, WEE1, WIPF1, WNK3, WRN, WSB2, WT1, WWP1, XBP1, XPA, XPC, XPNPEP3, XPOT, XRCC1, XRCC2, XRCC3, XRCC4, XRCC5, XRCC6, YBEY, YPEL5, YWHAQ, ZBTB11, ZBTB2, ZBTB45, ZBTB7A, ZDHHC5, ZFP36L2, ZMYND8, ZNF217, ZNF281, ZNF512, ZNF689, ZRSR2, ZSCAN2, ZSWIM6

Column: 41598_2024_51735_MOESM6_ESM.xlsx-library_guide_sequences-HUGO_gene_name
Genes (992): A1BG, ABCC1, ABRAXAS1, ACACA, ACO2, ACTB, ACTG1, ACTR1A, ACTR1B, AGK, AHCYL1, AKIRIN1, AKT1, AKT3, ALDH18A1, ALG12, ALG6, ALG8, ALG9, ALK, ALKBH1, AMOT, ANAPC5, ANKDD1A, ANKRD11, ANP32B, AP2S1, APC, APC2, APEX1, ARF1, ARF4, ARGLU1, ARHGAP45, ARHGAP5, ARID1A, ARID1B, ARID2, ARID3B, ARK2C, ASNS, ATAD3A, ATAD5, ATG9A, ATM, ATP23, ATP2B1, ATP2C1, ATP9A, ATP9B, ATR, ATRIP, ATRX, AUP1, B3GNT2, BABAM1, BAK1, BAP1, BARD1, BAX, BCL2, BCL2L2, BCLAF3, BIRC6, BLM, BLTP2, BMI1, BMPR1A, BOLA3, BPTF, BRAF, BRCA1, BRCA2, BRD1, BRD4, BRD7, BRINP3, BRIP1, BRMS1, BRPF1, C19orf53, C1orf115, C22orf39, C6orf136, CAB39, CABIN1, CAP1, CBS, CCAR2, CCDC51, CCNA2, CCNC, CCND1, CCND3, CCNE1, CCNO, CCS, CD44, CD46, CD55, CD59, CDC25A, CDC40, CDC42, CDC45, CDK11A, CDK13, CDK4, CDK5, CDK6, CDKN1B, CDKN2A, CDKN2B, CDS2, CDX2, CELF1, CELSR2, CFAP47, CHD1L, CHD2, CHD4, CHD8, CHEK1, CHEK2, CHMP5, CHTF18, CIT, CLPP, CLPX, CLSPN, CNOT9, COIL, COMMD8, COP1, COQ2, COQ7, COX5A, CPD, CPOX, CRABP2, CRAMP1, CREBBP, CS, CSK, CSNK2A2, CTDNEP1, CTNNA1, CTNNB1, CUL4A, CUL5, CXXC1, CYB5B, CYB5R4, DAPK3, DAXX, DAZAP1, DBF4, DCLRE1A, DCLRE1B, DCLRE1C, DCTN1, DCTN3, DDB1, DDB2, DDI2, DDX5, DET1, DHX29, DHX35, DIAPH1, DIPK2B, DIS3L, DNA2, DNAJB5, DNMT3A, DOCK2, DOT1L, DPF2, DPM2, DVL3, DYRK1A, E2F3, E2F7, ECSIT, EDC3, EDF1, EED, EEFSEC, EGFR, EHMT2, EIF2AK4, EIF2S1, EIF3I, EIF4A1, EIF4B, EIF4ENIF1, EIF4G1, EIF4H, EIPR1, ELAVL1, ELF2, ELMO1, EME1, EMSY, EP300, EPC2, EPHA7, ERBB2, ERBB3, ERCC1, ERCC2, ERCC4, ERCC6, ERCC8, ERG, ETFA, ETV1, EXO1, EXT1, EXT2, EXTL3, EZH2, F2R, FAM111A, FAM111B, FAN1, FANCA, FANCB, FANCC, FANCD2, FANCD2OS, FANCE, FANCF, FANCG, FANCI, FANCL, FANCM, FASN, FASTKD1, FBRSL1, FBXW7, FDX1, FDX2, FECH, FEM1B, FEN1, FGFR1, FGFR2, FGFR3, FGFR4, FH, FIBP, FLCN, FLNB, FMC1-LUC7L2, FOSL1, FOXA1, FOXK1, FOXM1, FPGS, FURIN, FZD1, FZD10, FZD2, FZD3, FZD4, FZD5, FZD6, FZD7, FZD8, FZD9, G6PD, GANAB, GATA3, GATAD1, GCLC, GCLM, GCN1, GCSH, GEMIN6, GEN1, GGNBP2, GHDC, GID8, GJC1, GLS, GNA13, GNL2, GNPTG, GOT1, GOT2, GPX4, GRHL2, GRK6, GRSF1, GSK3B, GSPT1, GSS, GSTP1, GTPBP3, H1-2, H2AP, HADHA, HAX1, HCN1, HDAC2, HDAC3, HEATR3, HECTD1, HEXIM1, HIGD2A, HK2, HLTF, HNRNPD, HNRNPK, HSD17B4, HSD17B6, HSF1, HTRA2, HUS1, ID4, IDH1, IDH2, IDH3A, IER3IP1, IMPDH2, ING2, ING5, INO80B, INO80D, INPP4A, INPPL1, INSR, INTS15, IQCH, IREB2, IRF2BP1, IRS2, ITGA1, ITGA2, ITGA3, ITGA4, ITGA5, ITGA6, ITGA7, ITGA9, ITGAE, ITGAV, ITGB1, ITGB4, ITGB5, JAK2, JTB, KAT6A, KAT7, KCTD5, KDELR3, KDM5A, KDM5C, KDM6A, KEAP1, KHDC4, KIF14, KIF18B, KIF4A, KIRREL1, KLF10, KLF4, KLF5, KMT2A, KMT2C, KMT2D, KMT5A, KPNA4, KRAS, L3MBTL3, LAMTOR5, LARP7, LCMT1, LDHA, LDHB, LGR4, LIG1, LIG3, LIG4, LIMS1, LIN28B, LIPT1, LMNA, LMO2, LRP5, LRP6, LRRC45, LRRC49, LYRM4, MAD1L1, MAD2L2, MANF, MAP2K1, MAP2K4, MAP2K5, MAP3K1, MAP3K20, MAP4K4, MAPK1, MARCHF5, MARK2, MAT2B, MATR3, MBNL1, MBTD1, MCCC2, MCL1, MCM10, MCM2, MCM3, MCM4, MCM5, MCM6, MCM7, MCM9, MDH2, MDK, MDM2, MDM4, MEAF6, MED1, MED12, MED13L, MED16, MED23, MED24, MED25, MEN1, MET, MGA, MGAT1, MGAT5, MGMT, MIB1, MITF, MLH1, MLH3, MMGT1, MNT, MOGS, MORC2, MPC1, MPHOSPH8, MRE11, MRM2, MRPL28, MRPL41, MRPL58, MRPS21, MSH2, MSH3, MSH6, MTF2, MTFMT, MTG1, MTHFD1L, MTRFR, MTX1, MUS81, MYD88, MYH9, MYL6, MZT2B, NACC1, NADK, NAGK, NAMPT, NCOR1, NCSTN, NDUFA11, NDUFAF3, NDUFAF6, NDUFB10, NDUFB11, NDUFC1, NDUFS6, NEIL1, NELFE, NEMF, NEO1, NF1, NF2, NFE2L1, NFE2L2, NGLY1, NHEJ1, NHLRC2, NKX2-1, NKX3-1, NME6, NONO, NOP16, NOTCH1, NOTCH2, NOTCH3, NPRL2, NRAS, NSD1, NSUN2, NSUN3, NUDT19, NUFIP2, NXT1, OBI1, OGA, OLA1, ORC1, ORC2, OTUB1, OTUD5, PAIP1, PALB2, PAPSS1, PARP1, PARP10, PARP11, PARP12, PARP14, PARP15, PARP16, PARP2, PARP3, PARP4, PARP6, PARP8, PARP9, PAWR, PAXIP1, PAXX, PBDC1, PBRM1, PCBP1, PCGF3, PDCD10, PDCD5, PDCD6IP, PDCL, PDGFRA, PDHA1, PDK1, PDS5A, PDSS1, PELO, PFKM, PGAP2, PGLS, PGM2, PGP, PHF12, PHGDH, PHLPP1, PIAS1, PIAS2, PIAS3, PIAS4, PICALM, PIGB, PIGF, PIH1D1, PIK3CA, PIK3R1, PIN1, PITRM1, PKP2, PLAA, PMAIP1, PMM2, PMS1, PMS2, PNPO, PNRC2, POLA1, POLB, POLD1, POLD3, POLE, POLE3, POLE4, POLG2, POLH, POLI, POLK, POLL, POLM, POLN, POLQ, POLR2G, POT1, PPHLN1, PPM1G, PPP1R18, PPP4R3A, PPP6R3, PRDX1, PRKAA1, PRKAG1, PRKDC, PRPF40B, PSMC3IP, PSMD6, PSPC1, PTAR1, PTBP1, PTEN, PTK7, PTPA, PXMP4, PYCARD, QRICH1, QSOX2, RAB10, RAB40B, RABL3, RABL6, RAC2, RAD1, RAD17, RAD18, RAD50, RAD51, RAD51B, RAD51C, RAD51D, RAD52, RAD54B, RAD54L, RAD54L2, RAI1, RALGAPB, RANBP1, RAP1A, RARB, RB1, RB1CC1, RBM10, RBM18, RBP1, RBSN, RECQL5, REST, RET, REV1, REV3L, REXO2, RHBDD3, RHNO1, RHOBTB1, RIC1, RIC8A, RIDA, RIF1, RMI1, RMI2, RMND1, RNF10, RNF103, RNF11, RNF111, RNF112, RNF113B, RNF114, RNF115, RNF121, RNF122, RNF123, RNF125, RNF126, RNF128, RNF13, RNF130, RNF133, RNF135, RNF138, RNF139, RNF14, RNF141, RNF144B, RNF145, RNF146, RNF148, RNF149, RNF150, RNF151, RNF152, RNF157, RNF166, RNF167, RNF168, RNF169, RNF17, RNF170, RNF175, RNF180, RNF181, RNF182, RNF183, RNF185, RNF186, RNF187, RNF19A, RNF19B, RNF2, RNF207, RNF208, RNF212, RNF213, RNF214, RNF215, RNF216, RNF217, RNF220, RNF222, RNF223, RNF24, RNF25, RNF26, RNF31, RNF32, RNF34, RNF38, RNF39, RNF4, RNF40, RNF41, RNF43, RNF44, RNF5, RNF6, RNF7, RNF8, RNH1, ROBO1, ROBO2, ROCK2, ROR2, RPA1, RPA2, RPA3, RPL36, RPP25L, RPS25, RPS3, RPS6KB1, RPSA, RPUSD3, RRAGA, RSKR, RUNX1, RWDD1, SAP30, SART3, SBDS, SCAP, SCAPER, SCD, SCNM1, SDHB, SDHD, SDK1, SEMA3A, SEMA3E, SENP1, SENP2, SEPHS1, SEPHS2, SEPTIN11, SERPIND1, SETD1B, SETD2, SETDB1, SGF29, SGSM2, SHKBP1, SHLD2, SHMT1, SHMT2, SHPRH, SINHCAF, SIRT6, SKI, SLC16A1, SLC16A10, SLC16A3, SLC1A5, SLC20A1, SLC25A1, SLC25A28, SLC25A32, SLC25A37, SLC26A6, SLC2A1, SLC33A1, SLC35A1, SLC35B2, SLC38A2, SLC39A9, SLC3A2, SLC4A2, SLC66A2, SLC67A2, SLC7A1, SLC7A11, SLC7A5, SLFN11, SLIT2, SLX1A, SLX4, SMAD2, SMAD4, SMARCA1, SMARCA4, SMARCAL1, SMARCB1, SMARCC1, SMARCD1, SNAP23, SOD2, SOX2, SOX9, SPEN, SPOP, SPTLC2, SRM, SRPRA, SRSF5, SSBP1, SSR3, STAG1, STAG2, STIP1, STK11, STOML2, STRAP, STT3A, STUB1, STX4, SUMO1, SUMO2, SUMO3, SUPT20H, SURF1, SUV39H1, SUZ12, SYVN1, TACO1, TADA1, TADA2B, TAF4, TAF5L, TANK, TAOK1, TAPT1, TASL, TEAD4, TECR, TELO2, TEN1, TENT5C, TERT, TET2, TFAP4, TFDP1, TFPT, TFRC, TGFBR2, TGIF2, THAP10, THAP3, TIMCC, TIMM17A, TIMM8A, TIMM8B, TIMMDC1, TINF2, TIPARP, TIPIN, TIPRL, TKT, TLCD1, TM2D1, TM2D2, TM2D3, TMCO1, TMEM165, TMEM208, TNKS, TNPO1, TOMM70, TOPBP1, TP53, TP53BP1, TP73, TPGS1, TPP1, TPT1, TREX1, TRIM28, TRIM37, TRIM71, TRUB2, TSC1, TSC2, TSPYL2, TTC4, TUB, TXNDC17, TYRO3, UBA5, UBE2C, UBE2G2, UBE2H, UBE2I, UBE2J2, UBE2K, UBE2T, UBE2V2, UCHL5, UCK1, UFSP2, UGP2, UNG, UPF3A, UROS, USP1, USP10, USP14, USP15, USP2, USP28, USP30, USP33, USP36, USP7, USP9X, UXS1, VAC14, VAMP2, VDAC1, VHL, VIM, VKORC1L1, VMP1, VPS16, VPS18, VPS45, WDHD1, WDR1, WDR24, WDR33, WDR73, WDR83OS, WEE1, WIPF1, WNK3, WRN, WSB2, WT1, WWP1, XBP1, XPA, XPC, XPNPEP3, XPOT, XRCC1, XRCC2, XRCC3, XRCC4, XRCC5, XRCC6, YBEY, YPEL5, YWHAQ, ZBTB11, ZBTB2, ZBTB45, ZBTB7A, ZDHHC5, ZFP36L2, ZMYND8, ZNF217, ZNF281, ZNF512, ZNF689, ZRSR2, ZSCAN2, ZSWIM6
